Paper: PMC8169071
Source: Rummagene, which extracts columns of genes from supplementary tables. Genes are given as human symbols even where the study used another organism, and not in the table's order.

Column: oncotarget-12-1100.nxml--Gene
Caption: all located on Chr8q and RPTOR located on Chr17q25.3 were found to be amplified (**Table 1**)  Genomic aberrations discovered in the patient tumor tissuePALB2CHEK2MYCLYNRAD21RPTOR
Genes (6): CHEK2, LYN, MYC, PALB2, RAD21, RPTOR
